Paper: PMC10219044
Gene lists read by software from the paper's tables and supplementary files (Rummagene). Names were converted to human gene symbols, whatever the organism studied; row order is not kept.

Column: ijms-24-09098.nxml--Adverse
Caption: The use of “thermoTRP” immunohistochemistry to predict good or dismal clinical outcomes looks promising (**Table 2**)  Altered “thermoTRP” protein expression in various human cancers, and their potential use in prognosticationTRPA1TRPV1, TRPV3TRPV2, TRPV6, TRPM8TRPM8TRPV2, TRPV4, TRPM8TRPV2TRPV1TRPM2
Genes (5): TRPA1 TRPM2 TRPM8 TRPV1 TRPV2
